Paper: PMC9887591
Gene lists read by software from the paper's tables and supplementary files (Rummagene). Names were converted to human gene symbols, whatever the organism studied; row order is not kept.

Column: mps-06-00008.nxml--Unnamed_0
Caption: expression of SYTO-13 that was stable after 60 min of resting, as shown in **Table 4**  Comparing the expression of activation-dependent platelet surface analyzed directly after fixation and analyzed after 60 min of resting after fixationHEPESMFICollagenCD63P-selectinADPTRAPArachidonic Acid
Genes (5): C11orf65, TRAP, CD63, WDTC1, SELP
